Source: Rummagene, which extracts columns of genes from supplementary tables. Genes are given as human symbols even where the study used another organism, and not in the table's order.

Genes (53): SPG11, TAF15, UNC13A, DCTN1, TARDBP, VAPB, VCP, CHMP2B, ANG, VEGFA, ERLIN2, KIFAP3, ALS2, FUS, SIGMAR1, PRPH, SETX, EWSR1, DPYSL3, HFE, MAOB, CX3CR1, SPAST, EPHA3, ELP3, ZNF512B, GRN, PFN1, DAO, UBQLN2, ATXN2, PNPLA6, SOD1, PPARGC1A, CHCHD10, CHRNA4, HNRNPA1, CHGB, HNRNPA2B1, APOE, TREM2, DPP6, ITPR2, OPTN, SS18L1, FGGY, MAPT, C9orf72, FIG4, EPHA4, SQSTM1, NEFH, MATR3
Column: v1.xml-Table_1-Gene

Paper: PMC5916786
